Source: Rummagene, which extracts columns of genes from supplementary tables. Genes are given as human symbols even where the study used another organism, and not in the table's order.

Genes (59): IQCH ALYREF GABRA4 MOBP IL4I1 CDHR4 SCN3B ADRB1 CIMAP1C TRIP13 PCP2 GDPD2 SRRM4 KRT80 AGTPBP1 WSB2 MMP7 PEAK3 PHACTR3 PDE6B A1BG GPR61 CNGA3 WDR72 PSMA8 TMEM278 NPPB ADH6 CFAP73 TMPRSS15 UHRF1 POU1F1 SNAI3 GJB4 NMUR1 PRDM12 VSTM5 SLC13A2 RGS20 NRSN2 CABP2 KIR3DS1 CELSR3 RFX6 OOSP1 SRD5A2 PHYHIP ZMAT1 ABCC11 PUSL1 SIRT5 CABP4 ARK2C TMEM151B CACNA1E PIK3C2G KCNS2 KPNA7 ANKRD34B
Column: 12864_2018_5345_MOESM7_ESM.xls-Table_S5-Unnamed_1
Caption: the Ivory and Light Yellow modules, positively correlated to the BFT (p-value< 0.1), presented 1**7**  Table S6. Gene list from the Light Yellow module. The table contains the Ensembl gene identification, gene symbol and gene description of the entire list of genes from the Light Yellow module. (XLS 38 kb)

Genes (10): FAM81B AKR1D1 B3GAT2 MSMB RNASE2 GZMB KCNH6 SLC22A7 MT1E DMBX1
Column: 12864_2018_5345_MOESM6_ESM.xls-Table_S4-Unnamed_1
Caption: BFT (p-value< 0.1), presented 17 co-expressed genes and, 87 co-expressed genes respectively (Additional files **6**)  Table S5. Gene list from the Ivory module. The table contains the Ensembl gene identification, gene symbol and gene description of the entire list of genes from the Ivory module. (XLS 28 kb)

Paper: PMC6329100
